Paper: PMC11462816
Source: Rummagene, which extracts columns of genes from supplementary tables. Genes are given as human symbols even where the study used another organism, and not in the table's order.

Column: 12967_2024_5722_MOESM1_ESM.pdf-2-MUC5AC
Genes (29): AGR2, ANXA10, CA2, CHIT1, CLDN18, ERN2, GABRP, GCNT3, GPX2, HMGCS2, LEFTY1, LGALS4, MIA, MSLN, MUC3A, MUC5B, MUC6, MUCL3, PGC, PHGR1, PLAC8, PSCA, REG4, S100P, SPINK1, TFF1, TFF2, TFF3, TSPAN8

Column: 12967_2024_5722_MOESM1_ESM.pdf-2-VILL
Genes (28): ADH1C, ALDOB, ATP2A3, B3GALT5, CAMK2N1, CAPN9, CXCL5, CYSTM1, EPS8L3, FXYD3, GMDS, KRT17, LCN2, LYZ, MT-ND3, NPDC1, PKDCC, PROM2, SDCBP2, SLC44A4, SMIM24, SOD3, SULT1E1, TOB1, TRNP1, TSPAN1, VSIG2, ZFP36L2

Column: 12967_2024_5722_MOESM1_ESM.pdf-2-FAM3D
Genes (27): ADIRF, ARL14, B3GNT3, BAIAP2L2, CLU, CST3, CYP3A5, DUOX2, FER1L6, FMOD, GALNT12, GALNT5, GOLM1, GPR35, H2AC6, HPGD, ITM2C, LTBP2, PLA2G10, RETREG1, SH3BGRL2, SHROOM3, SOX9, TINAGL1, TRAK1, USH1C, VWF

Column: 12967_2024_5722_MOESM1_ESM.pdf-2-NQO1
Genes (29): A2M, ALDH1A1, COL27A1, CTSE, EYA2, FOXQ1, GATA6, GATM, GLUL, GPT, JUNB, KCNE3, LBH, LMO4, METRN, MMP1, MUC13, MYOM1, PIK3C2G, PTGDS, SFTPC, SLC12A2, SPINK13, TMBIM1, TMT1A, TRIM29, TRIM7, TSPAN3, ZG16B

Column: 12967_2024_5722_MOESM1_ESM.pdf-2-CDC42EP5
Genes (18): ABHD2, ANXA13, ASAP2, CLDN23, CREB3L1, GDF15, H2BC21, HNF4A, IGFBP7, KIF12, KLF5, MS4A8, NDNF, POF1B, PRSS8, SLC4A4, STARD10, TMC5

Column: 12967_2024_5722_MOESM1_ESM.pdf-3-TFF2
Genes (29): AGR2, B3GNT3, CA2, CEACAM6, CTSE, ERN2, FER1L6, GCNT3, GOLM1, HMGCS2, HPGD, LCN2, LEFTY1, LGALS4, MUC3A, MUC5AC, MUC5B, MUCL3, NQO1, PHGR1, PROM2, PSCA, REG4, S100P, TFF1, TFF3, TSPAN1, TSPAN3, TSPAN8

Column: 12967_2024_5722_MOESM1_ESM.pdf-3-ANXA10
Genes (29): ATP2A3, AZGP1, CAPN9, CREB3L1, FOXQ1, FXYD3, GABRP, GALNT3, GALNT5, GFPT1, GMDS, KRT8, LSR, MIA, MSLN, MT-ATP6, MT-CO2, MT-CO3, MT-ND3, MUC1, PLAC8, PRSS8, S100A6, SLC44A4, SPINT2, STARD10, TMBIM1, TRNP1, VILL

Column: 12967_2024_5722_MOESM1_ESM.pdf-3-SPINK1
Genes (29): ANXA4, B3GALT5, CAPN8, CPD, CRIP1, CST3, CYP2S1, CYSTM1, ELF3, FOLR1, GALNT7, GLUL, INAVA, ITM2C, KRT19, LIPH, LYZ, MT-CYB, MT-ND4, NHERF1, POF1B, SH3BGRL2, SHROOM3, SLC17A9, SOD3, TACSTD2, TMC5, TMPRSS4, TPD52

Column: 12967_2024_5722_MOESM1_ESM.pdf-3-LASP1
Genes (29): CCL28, CDH1, CLDN23, CRACR2B, EFHD2, EPCAM, ETNK1, FAM177B, FMOD, GALNT12, GPX2, ITGB4, JUP, KLF5, MLPH, NPDC1, OCIAD2, QSOX1, RETSAT, S100A14, SCGB2A1, SDCBP2, SMIM24, SPINK13, TM4SF4, TOB1, TRAK1, VSIG1, ZFP36L2

Column: 12967_2024_5722_MOESM1_ESM.pdf-3-TMEM63A
Genes (28): ABHD17C, ADGRG1, ALDOB, BACE2, C19orf33, CDC42BPA, DDR1, DSP, EPS8L3, ERBB2, FLNB, GALNT6, GFUS, GPT, LGALS3BP, MISP, MT-ND4L, NHSL3, PDZK1IP1, PIGR, PNPLA2, RRBP1, SLC22A23, SLPI, TM4SF1, TM9SF3, TMEM59, VSIG2

Column: 12967_2024_5722_MOESM1_ESM.pdf-3-RIOK3
Genes (15): ARL6IP1, CFL1, CLDN4, EDEM3, ERBB3, KCNK5, MAL2, MARCKSL1, RAPGEFL1, RNF103, SEZ6L2, SLC9A1, TMED3, UAP1, VASP
